Paper: PMC8700147
Source: Rummagene, which extracts columns of genes from supplementary tables. Genes are given as human symbols even where the study used another organism, and not in the table's order.

Column: diagnostics-11-02397.nxml--Used_Antibodies
Caption: A schematic model of the techniques used by the articles considered is available in **Table 1**  Summary of antibodies used in the studies considered and type and number of samplesFineschi et al.2009 [30]FibrinFibrinogenMPOIntegrin α2bβ3SMAGlycophorin ACD3CD15CD34CD45CD61CD68CD163CD206Factor VIII
Genes (9): CD163, CD34, CD68, FUT4, ITGB3, MPO, MRC1, PTPRC, SMN1
